Paper: PMC7561386
Source: Rummagene, which extracts columns of genes from supplementary tables. Genes are given as human symbols even where the study used another organism, and not in the table's order.

Column: fimmu-11-575488.nxml--Ensembl_gene_ID
Caption: upregulation of 36 (76.6%) genes as compared to C1, while 11 (23.4%) were down-regulated (**Table 1**)  Selected DEG involved in immune modulation by MSCIL-2RCD131MIP-1aIP10IDO1IL-10Tim-3CD106MIGCD274TLR-3GM-CSFCD54TLR-4IL-12AEotaxinCD271INOSTNFG-CSFIL-15MCP1IL-1RaIL-8FGF-basicALCAMRANTESVEGFCD44CXCL1IL-6IL-1bIL-4CD276IFN-aCD362IL-12BCD146EGFHGFIGF1
Genes (41): ALCAM, CCL11, CCL2, CCL3, CCL5, CD274, CD276, CD44, CSF2, CSF2RB, CSF3, CXCL1, CXCL10, CXCL8, CXCL9, EGF, FGF2, HAVCR2, HGF, ICAM1, IDO1, IFNA1, IGF1, IL10, IL12A, IL12B, IL15, IL1B, IL1RN, IL2RA, IL4, IL6, MCAM, NGFR, NOS2, SDC2, TLR3, TLR4, TNF, VCAM1, VEGFA

Column: fimmu-11-575488.nxml--Gene
Genes (29): ALCAM, CCL2, CCL5, CD274, CD276, CD44, CSF2RB, CXCL1, CXCL9, EGF, HAVCR2, HGF, ICAM1, IDO1, IGF1, IL10, IL12A, IL12B, IL15, IL4, IL6, IL6R, MCAM, NGFR, SDC2, TLR4, TNF, VCAM1, VEGFA

Column: Table_1.XLSX-Selected_DEG_UP_131-ID
Caption: and 2,850 downregulated genes (FDR-adjusted, p < 0.05) when C2 and C1 were compared (**Supplementary File 1**)  Click here for additional data file
Genes (101): ABCC3, ACP3, ADAP1, AKAP3, ALCAM, ALDH1A3, ANKMY1, ANKRD65, ANO5, ATAD2, ATF1, ATP11B, BIRC2, BRME1, CARD6, CCDC191, CCL11, CCL2, CCL3, CCL5, CD274, CD44, CD82, CELF5, CFAP300, CSF2, CSF2RB, CSF3, CXCL1, CXCL10, CXCL8, CXCL9, DLG3, DYNLT2B, EHF, EID3, ERAP2, FAM187A, FCGR2B, FGF2, GLCE, GPR157, GPR68, HABP4, HAVCR2, HRH1, HSH2D, ICAM1, IDO1, IER5, IL10, IL12A, IL15, IL1RN, IL23A, IL2RA, IL6, IL6ST, IRF2BPL, ISLR2, ITPRIPL2, KCNS3, LDAF1, LRRC75B, MAP4K3, ME3, MYEOV, MYO1G, NDST2, NECTIN3, NFE2L3, NGFR, NOS2, NPC1, OR5B21, P2RX4, PACC1, PHYH, POU2F2, PPCS, PRSS27, PRXL2C, RAD23A, RAPGEF1, SATB2, SBNO2, SERPINB2, SH2B3, SH3TC1, SNAPC1, ST6GALNAC2, STK32C, TAPBP, TEX22, TLR3, TLR4, TNF, TTC39B, VCAM1, VEGFA, ZNF486

Column: Table_1.XLSX-Selected_DEG_UP_131-Name
Caption: and 2,850 downregulated genes (FDR-adjusted, p < 0.05) when C2 and C1 were compared (**Supplementary File 1**)  Click here for additional data file
Genes (91): ABCC3, ACP3, ADAP1, AKAP3, ALCAM, ALDH1A3, ANKMY1, ANKRD65, ANO5, ATAD2, ATF1, ATP11B, BIRC2, BRME1, CARD6, CCDC191, CCL2, CCL5, CD274, CD44, CD82, CELF5, CFAP300, CSF2RB, CXCL1, CXCL9, DLG3, DYNLT2B, EHF, EID3, ERAP2, FAM187A, FCGR2B, GLCE, GPR157, GPR68, HABP4, HAVCR2, HRH1, HSH2D, ICAM1, IDO1, IER5, IL10, IL12A, IL15, IL23A, IL6, IL6R, IL6ST, IRF2BPL, ISLR2, ITPRIPL2, KCNS3, LDAF1, LRRC75B, MAP4K3, ME3, MYEOV, MYO1G, NDST2, NECTIN3, NFE2L3, NGFR, NPC1, OR5B21, P2RX4, PACC1, PHYH, POU2F2, PPCS, PRSS27, PRXL2C, RAD23A, RAPGEF1, SATB2, SBNO2, SERPINB2, SH2B3, SH3TC1, SNAPC1, ST6GALNAC2, STK32C, TAPBP, TEX22, TLR4, TNF, TTC39B, VCAM1, VEGFA, ZNF486

Column: Table_1.XLSX-Selected_DEG_DOWN_269-ID
Caption: and 2,850 downregulated genes (FDR-adjusted, p < 0.05) when C2 and C1 were compared (**Supplementary File 1**)  Click here for additional data file
Genes (201): AAAS, ACAP3, ACLY, ACTR3B, ADAMTS3, ADARB1, ADCK1, ADI1, AKR1A1, AKR7A2, ALAD, ALDH18A1, ALG1, ALG12, ALG14, ALG3, ANKRD13B, ANKRD6, AP4B1, ARF5, ARHGAP1, ARHGEF17, ARMC2, ARMCX4, ARV1, ATOSA, ATP5MC1, AXIN2, B4GALT2, BAMBI, BRD3OS, BZW2, C2orf76, CAMK4, CAPNS1, CASTOR1, CBX1, CCDC107, CCDC120, CCDC74A, CD276, CD320, CDH2, CDKN1A, CHRM5, CLCA2, CMBL, COL14A1, COL16A1, COL4A2, COPZ2, CPA4, CROT, CTSF, DBI, DEPTOR, DHCR24, DNAJC12, DNAJC25, DOK4, DOLPP1, DPP10, DPYSL3, EEF1G, EGF, EIF4B, EIF4EBP2, ELL3, ELOVL5, EPB41, EPHX2, FAM229B, FANK1, FHL1, FNDC1, FOCAD, FOXO4, FRS2, FSIP2, GABARAP, GALNT18, GATA6, GCN1, GLT8D1, GMCL1, GNB3, GPC3, GPC4, GPR156, GPRASP2, HELZ, HGF, HOXA10, HOXA11, HSD17B6, HSPB6, ID3, IDH2, IFNA1, IGF1, IGIP, IKZF2, IL11RA, IL12B, ITGA11, JADE1, JMJD8, KCNK6, KCTD7, KDM4B, KIF26B, LAMA2, LDB2, LDLRAP1, LGALSL, LIPA, LMO3, LPCAT3, LRATD2, LRP1, LRP2BP, MAPRE2, MARCHF3, MARVELD1, MB21D2, MCAM, MMS19, MOXD1, MRTFA, MXRA8, MYRF, NAP1L3, NAP1L5, NECAB3, NEU3, NUDT1, NUP37, NXPH4, OSBPL2, PAK3, PALS2, PBX1, PCDHGA2, PCDHGB2, PEDS1, PIAS3, PKP2, PLAAT1, PLPP5, PMVK, PNPLA7, POMK, PRUNE1, PUS7L, PXMP4, PYGL, RAB26, RAB30, RAB3A, RAC3, RASSF2, REPS2, RMDN2, ROR1, RPL23A, RPL24, RPL27A, RPL38, RTL8B, SALL2, SCFD2, SDC2, SEC13, SEC24D, SEC31A, SEMA5A, SESN1, SGSM2, SH3D19, SH3GL3, SLC39A7, SLC46A1, SLC6A1, SLC7A6, SLIT3, SMO, SMYD3, SSBP3, STXBP6, TBC1D4, TINAGL1, TMEM109, TPD52L1, TRAPPC1, TSPAN2, UBA52, UQCRHL, WDR77, ZMYM3, ZNF233, ZNF652

Column: Table_1.XLSX-Selected_DEG_DOWN_269-Name
Caption: and 2,850 downregulated genes (FDR-adjusted, p < 0.05) when C2 and C1 were compared (**Supplementary File 1**)  Click here for additional data file
Genes (199): AAAS, ACAP3, ACLY, ACTR3B, ADAMTS3, ADARB1, ADCK1, ADI1, AKR1A1, AKR7A2, ALAD, ALDH18A1, ALG1, ALG12, ALG14, ALG3, ANKRD13B, ANKRD6, AP4B1, ARF5, ARHGAP1, ARHGEF17, ARMC2, ARMCX4, ARV1, ATOSA, ATP5MC1, AXIN2, B4GALT2, BAMBI, BRD3OS, BZW2, C2orf76, CAMK4, CAPNS1, CASTOR1, CBX1, CCDC107, CCDC120, CCDC74A, CD276, CD320, CDH2, CDKN1A, CHRM5, CLCA2, CMBL, COL14A1, COL16A1, COL4A2, COPZ2, CPA4, CROT, CTSF, DBI, DEPTOR, DHCR24, DNAJC12, DNAJC25, DOK4, DOLPP1, DPP10, DPYSL3, EEF1G, EGF, EIF4B, EIF4EBP2, ELL3, ELOVL5, EPB41, EPHX2, FAM229B, FANK1, FHL1, FNDC1, FOCAD, FOXO4, FRS2, FSIP2, GABARAP, GALNT18, GATA6, GCN1, GLT8D1, GMCL1, GNB3, GPC3, GPC4, GPR156, GPRASP2, HELZ, HGF, HOXA10, HOXA11, HSD17B6, HSPB6, ID3, IDH2, IGF1, IGIP, IKZF2, IL11RA, IL12B, ITGA11, JADE1, JMJD8, KCNK6, KCTD7, KDM4B, KIF26B, LAMA2, LDB2, LDLRAP1, LGALSL, LIPA, LMO3, LPCAT3, LRATD2, LRP1, LRP2BP, MAPRE2, MARVELD1, MB21D2, MCAM, MMS19, MOXD1, MRTFA, MT-ND6, MXRA8, MYRF, NAP1L3, NAP1L5, NECAB3, NEU3, NUDT1, NUP37, NXPH4, OSBPL2, PAK3, PBX1, PCDHGA2, PCDHGB2, PEDS1, PIAS3, PKP2, PLAAT1, PLPP5, PMVK, PNPLA7, POMK, PRUNE1, PUS7L, PXMP4, PYGL, RAB26, RAB30, RAB3A, RAC3, RASSF2, REPS2, RMDN2, ROR1, RPL23A, RPL24, RPL27A, RPL38, RTL8B, SALL2, SCFD2, SDC2, SEC13, SEC24D, SEC31A, SEMA5A, SESN1, SGSM2, SH3D19, SH3GL3, SLC39A7, SLC46A1, SLC6A1, SLC7A6, SLIT3, SMO, SMYD3, SSBP3, STXBP6, TBC1D4, TINAGL1, TMEM109, TPD52L1, TRAPPC1, TSPAN2, UBA52, UQCRHL, WDR77, ZMYM3, ZNF233, ZNF652
